Paper: PMC10730692
Gene lists read by software from the paper's tables and supplementary files (Rummagene). Names were converted to human gene symbols, whatever the organism studied; row order is not kept.

Column: 41421_2023_614_MOESM2_ESM.xlsx-Table_S3-Supplementary_Table_S3_Pathogenic_and_likely_pathogenic_variants_identified_in_FUSCC-BC_cohort; 41421_2023_614_MOESM2_ESM.xlsx-Table_S6-Supplementary_Table_S6_Comparison_of_mutation_carriers_by_cancer_predisposition_genes_between_breast_cancer_and_controls; 41421_2023_614_MOESM2_ESM.xlsx-Table_S7-Supplementary_Table_S7_Breast_Cancer_risks_of_the_cancer_predisposition_genes_stratified_by_breast_cancer_subtype
Caption: annotation of clinicopathologic features, treatment modalities, and longitudinal follow-up is available in Supplementary Table **S1**  Supplemenatry tables
Genes (38): APC ATM ATR BARD1 BLM BRCA1 BRCA2 BRIP1 BUB1B CBL CHEK2 ERCC2 ERCC4 FANCA FANCC FANCD2 FANCE FANCI FANCL FANCM FH MLH1 MSH6 MTAP MUTYH NBN PALB2 PMS2 PTEN RAD50 RAD51D RAD54L RET RUNX1 SMARCA4 TP53 TSC2 VHL

Column: 41421_2023_614_MOESM2_ESM.xlsx-Table_S5-Supplemenary_Table_S5_Description_of_the_62_genes_corresponding_to_DNA_damage_repair_pathways_in_the_FUSCC-BC_panel
Caption: annotation of clinicopathologic features, treatment modalities, and longitudinal follow-up is available in Supplementary Table **S1**  Supplemenatry tables
Genes (62): ATM ATR ATRX BARD1 BLM BRCA1 BRCA2 BRIP1 CDC25A CDC25B CDC25C CHEK1 CHEK2 CUL4A ERCC2 ERCC4 EXO1 FAAP20 FAN1 FANCA FANCC FANCD2 FANCE FANCF FANCG FANCI FANCL FANCM IDH1 MLH1 MSH2 MSH6 MUTYH NBN OGG1 PALB2 PARP1 PARP2 PLK3 PMS2 POLQ PRKDC PTEN RAD18 RAD50 RAD51 RAD51B RAD51C RAD51D RAD52 RAD54L RECQL5 RFC1 RPA1 RRM1 RRM2 SMARCA4 TOP3A TOP3B TP53 TTK WEE1

Column: 41421_2023_614_MOESM2_ESM.xlsx-Table_S10-Supplementary_Table_S10_Prospective_sequencing_gene_lists_for_FUSCC
Caption: annotation of clinicopathologic features, treatment modalities, and longitudinal follow-up is available in Supplementary Table **S1**  Supplemenatry tables
Genes (545): ABCB1 ABL1 ADA AFDN AFF2 AKAP3 AKT1 AKT2 AKT3 ALDH1A1 ALK ALOX5 ANKRD11 APC APP ARAF ARID1A ARID1B ARID2 ASXL1 ATM ATN1 ATP2B2 ATR ATRX AURKA AURKB AURKC AXIN1 AXL BAK1 BARD1 BAX BCL2 BCL2A1 BCL2L2 BCOR BCR BIRC2 BIRC3 BLK BLM BMP7 BMPR1A BMX BRAF BRCA1 BRCA2 BRD4 BRIP1 BTK BUB1B CACNA1D CAMK2G CASP8 CAV3 CBFB CBL CBLB CCL1 CCL2 CCL20 CCL7 CCL8 CCND1 CCND2 CCND3 CCNE1 CD274 CD74 CDC25A CDC25B CDC25C CDH1 CDH16 CDK16 CDK2 CDK4 CDK6 CDKN1B CDKN2A CDKN2B CETP CHEK1 CHEK2 CHML CHRNA4 CHUK CIC CLEC19A CNOT3 CNR1 COL1A1 COL2A1 CREBBP CRIP1 CRK CSF1R CSF3R CSNK1E CSNK2A1 CTCF CTCFL CTNNB1 CUL4A CUX1 CYP19A1 CYP2C8 CYP2C9 CYP3A4 DCAF4L2 DEK DGKG DNMT1 DNMT3A DNMT3B DUSP7 DYRK1A ECT2L EGFR EHMT2 EPAS1 EPCAM EPHA1 EPHA2 EPHA3 EPHB1 EPHB2 EPHB4 EPSTI1 ERBB2 ERBB3 ERBB4 ERCC2 ERCC4 ERG ERLIN2 ESR1 ETV4 ETV5 EWSR1 EXO1 EZR FAAH FAAP20 FAM47C FAN1 FANCA FANCC FANCD2 FANCE FANCF FANCG FANCI FANCL FANCM FASN FBXW7 FER FES FGFR1 FGFR2 FGFR3 FGFR4 FGR FH FLT1 FLT3 FLT4 FOXA1 FOXO3 FOXP1 FOXQ1 FRK FSIP1 FYN GAB2 GATA3 GHRL GLIS3 GNAQ GNAS GOLPH3L GPR32 GPS2 GRB7 GRIN2A GSK3A GSK3B H1-2 H2BC4 H3C2 HDAC1 HDAC2 HDAC4 HDAC5 HDAC6 HDAC7 HDAC9 HIF1A HK2 HK3 HMGCR HRAS HSP90AA1 HSP90AB1 HSP90B1 HSPA4 IDH1 IDH2 IGF1 IGF1R IKBKB IL15RA IL2 IL7R INSR INSRR IRAK1 IRF4 IRS1 IRS2 ITCH ITGB3 ITGB4 ITK JAK1 JAK2 JAK3 JUN KAT6A KAT8 KCNB2 KCNJ12 KCNJ14 KCNJ2 KCNJ3 KCNJ5 KCNJ6 KCNJ9 KDM1B KDM4A KDM5A KDM6A KDR KIF11 KIF26B KIF5B KIT KLLN KMT2B KMT2C KMT2D KRAS LCK LPL LYN MAGI3 MAML2 MAP1A MAP1B MAP2 MAP2K1 MAP2K2 MAP2K4 MAP3K1 MAP3K13 MAP3K2 MAP3K4 MAP3K5 MAP3K6 MAP3K7 MAP4 MAP4K3 MAP4K4 MAP4K5 MAP7 MAPK1 MAPK10 MAPK13 MAPK14 MAPK3 MAPK4 MAPK6 MAPK7 MAPK8 MAPRE2 MAPRE3 MAPT MAST1 MAST2 MCL1 MDM2 MDM4 MECOM MECP2 MED23 MEN1 MERTK MET MICA MIEN1 MLH1 MMP1 MMP14 MMP2 MMP3 MMP9 MRE11 MSH2 MSH6 MST1R MTAP MTHFR MTOR MUTYH MYB MYC MYCL NBN NCOA1 NCOA4 NCOR1 NEK2 NF1 NF2 NFIB NFKB1 NFKB2 NFKBIA NOS1 NOS2 NOS3 NOTCH1 NOTCH2 NOTCH3 NR1H2 NR1H4 NR2F2 NR3C1 NRAS NSD3 NTRK1 NTRK2 NTRK3 NUTM1 OGG1 OPCML OR2G3 OR2L2 OR6A2 PAK1 PAK2 PAK3 PALB2 PALLD PARP1 PARP2 PAX8 PBRM1 PCID2 PDE4B PDE4C PDE4D PDGFB PDGFRA PDGFRB PDPK1 PEG10 PFKFB3 PGR PHF6 PHKA2 PI4K2A PI4KB PIK3C3 PIK3CA PIK3CB PIK3CD PIK3CG PIK3R1 PIK3R2 PIKFYVE PIM1 PIWIL1 PKD1 PLCG1 PLK2 PLK3 PLPP5 PMS2 PNPLA3 POLQ PPARA PPARG PRDM1 PREX2 PRKAA1 PRKACA PRKACB PRKCA PRKCB PRKCD PRKCE PRKCG PRKCQ PRKCZ PRKDC PRKG1 PRKX PRMT2 PTCH1 PTEN PTGS2 PTK2 PTK2B PTK6 PTPN22 PTPRD PTPRN2 RAB25 RAC1 RAC2 RAD18 RAD50 RAD51 RAD51B RAD51C RAD51D RAD52 RAD54L RAF1 RARA RASAL1 RB1 RBM17 RECQL5 REL RET RFC1 RGMB RHOA RICTOR RIPK1 ROCK1 ROCK2 ROS1 RPA1 RPGR RPS6KA1 RPS6KA3 RPS6KA5 RPS6KB1 RPTOR RRM1 RRM2 RSPO2 RUNX1 RYR2 S100B S1PR2 SETD2 SF3B1 SGK1 SGK2 SHC1 SHH SIK2 SIRT1 SIRT7 SLC19A3 SLC34A2 SLC3A2 SLC5A1 SMAD4 SMARCA4 SMARCB1 SMO SMYD3 SOCS2 SOX9 SPEN SRC SRMS SSTR5 ST8SIA4 STAG2 STAT1 STAT5A STAT5B STK11 SYK TBL1XR1 TBX3 TEC TEK TEP1 TERT TET2 TFE3 TGFBR1 TKTL1 TLR4 TLR9 TMPRSS2 TNFRSF11A TNK2 TNKS2 TOP1 TOP2A TOP2B TOP3A TOP3B TP53 TPM3 TPMT TPRX1 TRARG1 TRIM34 TRIM47 TRIM6 TRIM6-TRIM34 TRIM65 TRPS1 TSC1 TSC2 TTK TYK2 TYRO3 UNC13D USH2A USP9X VAMP2 VHL VPS4B WEE1 WNK3 WNT7A XBP1 XDH YES1 ZAP70 ZBP1 ZFP36L1 ZHX2

Column: 41421_2023_614_MOESM2_ESM.xlsx-Table_S11-Supplementary_Table_S11_Description_of_78_Heterditary_Cancer-Susceptibility_Genes_Evaluated
Caption: annotation of clinicopathologic features, treatment modalities, and longitudinal follow-up is available in Supplementary Table **S1**  Supplemenatry tables
Genes (78): ALK APC ATM ATR BARD1 BLM BMPR1A BRAF BRCA1 BRCA2 BRIP1 BUB1B CBL CDH1 CDK4 CDKN1B CDKN2A CHEK2 EGFR EPCAM ERCC2 ERCC4 FANCA FANCC FANCD2 FANCE FANCF FANCG FANCI FANCL FANCM FH HRAS ITK JAK2 KIT KRAS MAP2K1 MAP2K2 MAP3K1 MEN1 MET MLH1 MRE11 MSH2 MSH6 MTAP MUTYH NBN NF1 NF2 NRAS PALB2 PDGFRA PIK3CA PMS2 PTCH1 PTEN RAD50 RAD51 RAD51B RAD51C RAD51D RAD54L RAF1 RB1 RET RUNX1 SMAD4 SMARCA4 SMARCB1 STK11 TERT TGFBR1 TP53 TSC1 TSC2 VHL

Column: 41421_2023_614_MOESM2_ESM.xlsx-Table_S12-Supplementary_Table_S12_The_list_of_cancer_driver_genes_used_in_this_study
Caption: annotation of clinicopathologic features, treatment modalities, and longitudinal follow-up is available in Supplementary Table **S1**  Supplemenatry tables
Genes (538): ABCB1 ABL1 AFDN AFF2 AKAP3 AKT1 AKT2 AKT3 ALDH1A1 ALK ALOX5 ANKRD11 APC APP ARAF ARID1A ARID1B ASXL1 ATM ATN1 ATP2B2 ATR ATRX AURKA AURKC AXIN1 AXL BAK1 BARD1 BAX BCL2 BCL2A1 BCL2L2 BCOR BCR BIRC2 BIRC3 BLK BLM BMP7 BMPR1A BMX BRAF BRCA1 BRCA2 BRD4 BRIP1 BTK BUB1B CACNA1D CAMK2G CASP8 CAV3 CBFB CBL CBLB CCL1 CCL2 CCL20 CCL7 CCL8 CCND1 CCND3 CCNE1 CD274 CD74 CDC25A CDC25B CDC25C CDH1 CDH16 CDK16 CDK2 CDK4 CDK6 CDKN1B CDKN2A CDKN2B CETP CHEK1 CHEK2 CHML CHRNA4 CHUK CIC CLEC19A CNOT3 CNR1 COL1A1 COL2A1 CREBBP CRIP1 CRK CSF1R CSF3R CSNK1E CSNK2A1 CTCF CTCFL CTNNB1 CUL4A CUX1 CYP19A1 CYP2C8 CYP2C9 CYP3A4 DCAF4L2 DEK DGKG DNMT1 DNMT3A DNMT3B DUSP7 DYRK1A ECT2L EGFR EHMT2 EPAS1 EPCAM EPHA1 EPHA2 EPHA3 EPHB1 EPHB2 EPHB4 EPSTI1 ERBB2 ERBB3 ERBB4 ERCC2 ERCC4 ERG ERLIN2 ESR1 ETV4 ETV5 EWSR1 EXO1 EZR FAAH FAAP20 FAM47C FAN1 FANCA FANCC FANCD2 FANCE FANCF FANCG FANCI FANCL FANCM FASN FBXW7 FER FES FGFR1 FGFR2 FGFR3 FGFR4 FGR FH FLT1 FLT3 FLT4 FOXA1 FOXO3 FOXP1 FOXQ1 FRK FSIP1 FYN GAB2 GATA3 GHRL GLIS3 GNAQ GNAS GOLPH3L GPR32 GPS2 GRB7 GRIN2A GSK3A GSK3B H1-2 H2BC4 HDAC1 HDAC2 HDAC4 HDAC5 HDAC6 HDAC7 HDAC9 HIF1A HK2 HK3 HMGCR HRAS HSP90AA1 HSP90AB1 HSP90B1 HSPA4 IDH1 IDH2 IGF1 IGF1R IKBKB IL15RA IL2 IL7R INSR INSRR IRAK1 IRF4 IRS1 IRS2 ITCH ITGB3 ITGB4 ITK JAK1 JAK2 JAK3 JUN KAT6A KAT8 KCNB2 KCNJ12 KCNJ14 KCNJ2 KCNJ3 KCNJ5 KCNJ6 KCNJ9 KDM1B KDM4A KDM5A KDM6A KDR KIF11 KIF26B KIF5B KIT KLLN KMT2B KMT2C KMT2D KRAS LCK LPL LYN MAGI3 MAML2 MAP1A MAP1B MAP2 MAP2K1 MAP2K2 MAP2K4 MAP3K1 MAP3K13 MAP3K2 MAP3K4 MAP3K5 MAP3K6 MAP3K7 MAP4 MAP4K3 MAP4K4 MAP4K5 MAP7 MAPK1 MAPK10 MAPK13 MAPK14 MAPK3 MAPK4 MAPK6 MAPK7 MAPRE2 MAPRE3 MAPT MAST1 MAST2 MCL1 MDM2 MDM4 MECOM MECP2 MED23 MEN1 MERTK MET MICA MIEN1 MLH1 MMP1 MMP14 MMP2 MMP3 MMP9 MRE11 MSH2 MSH6 MST1R MTAP MTHFR MTOR MUTYH MYB MYC MYCL NBN NCOA1 NCOA4 NCOR1 NEK2 NF1 NF2 NFIB NFKB1 NFKB2 NFKBIA NOS1 NOS2 NOS3 NOTCH1 NOTCH2 NOTCH3 NR1H2 NR1H4 NR2F2 NR3C1 NRAS NSD3 NTRK1 NTRK2 NTRK3 NUTM1 OGG1 OPCML OR2G3 OR2L2 OR6A2 PAK1 PAK2 PAK3 PALB2 PALLD PARP1 PARP2 PAX8 PBRM1 PCID2 PDE4B PDE4C PDE4D PDGFB PDGFRA PDGFRB PEG10 PFKFB3 PGR PHF6 PHKA2 PI4K2A PI4KB PIK3C3 PIK3CA PIK3CB PIK3CD PIK3CG PIK3R1 PIK3R2 PIKFYVE PIM1 PIWIL1 PKD1 PLCG1 PLK2 PLK3 PLPP5 PMS2 PNPLA3 POLQ PPARA PPARG PRDM1 PREX2 PRKAA1 PRKACA PRKACB PRKCA PRKCB PRKCD PRKCE PRKCG PRKCQ PRKCZ PRKDC PRKG1 PRKX PRMT2 PTCH1 PTEN PTGS2 PTK2 PTK2B PTK6 PTPN22 PTPRD PTPRN2 RAB25 RAC1 RAC2 RAD18 RAD50 RAD51 RAD51B RAD51C RAD51D RAD52 RAD54L RAF1 RARA RASAL1 RB1 RBM17 RECQL5 REL RET RFC1 RGMB RHOA RICTOR RIPK1 ROCK1 ROCK2 ROS1 RPA1 RPGR RPS6KA1 RPS6KA3 RPS6KA5 RPS6KB1 RPTOR RRM1 RRM2 RSPO2 RUNX1 RYR2 S100B S1PR2 SETD2 SF3B1 SGK1 SGK2 SHC1 SHH SIK2 SIRT1 SIRT7 SLC19A3 SLC34A2 SLC3A2 SLC5A1 SMAD4 SMARCA4 SMARCB1 SMO SMYD3 SOCS2 SOX9 SPEN SRC SRMS SSTR5 ST8SIA4 STAG2 STAT1 STAT5A STAT5B STK11 SYK TBL1XR1 TBX3 TEC TEK TEP1 TERT TET2 TFE3 TGFBR1 TKTL1 TLR4 TLR9 TMPRSS2 TNFRSF11A TNK2 TNKS2 TOP1 TOP2A TOP2B TOP3A TOP3B TP53 TPM3 TPMT TPRX1 TRARG1 TRIM34 TRIM47 TRIM6 TRIM6-TRIM34 TRIM65 TRPS1 TSC1 TSC2 TTK TYK2 TYRO3 UNC13D USH2A USP9X VAMP2 VHL VPS4B WEE1 WNK3 WNT7A XBP1 XDH YES1 ZAP70 ZBP1 ZFP36L1 ZHX2
